Gene lists read by software from the paper's tables and supplementary files (Rummagene). Names were converted to human gene symbols, whatever the organism studied; row order is not kept.

Genes (28): ABI3BP, AFM, APOA2, APOA4, BRME1, COL9A2, DCN, EEF1A1, FAM3C, GC, HP, HSPA1B, ITIH2, ITIH4, KRIT1, MYOC, NNT, PCSK1N, PEBP4, PSAP, SCG2, SERPINA1, SERPINC1, SPTB, TMEM38A, TPP1, VTN, WIF1
Column: mv-v30-137.nxml-Table_2-Gene_symbol

Paper: PMC11457953
